Paper: PMC11224396 (part 2 of 2)
Gene lists read by software from the paper's tables and supplementary files (Rummagene). Names were converted to human gene symbols, whatever the organism studied; row order is not kept.

Column: 41598_2024_64517_MOESM6_ESM.xlsx-controlvsm3_kd_deg_all-Unnamed_10
Genes (2190): GPRC5C, KCNMB3, SLC39A10, KLHL23, ZNF594, PIK3C2A, PSMB9, VMP1, RAB8B, GSKIP, ATP11B, KLHL9, CYGB, SAMD12, LONRF1, METTL3, PNPT1, USP38, DNAJC13, BBC3, LYPD6, MIGA1, SHPRH, COL16A1, RINT1, UBTD1, ZNF572, ZKSCAN8, EEPD1, INTS2, ZNF721, KLHL24, LYRM7, WDR27, SAXO6, NYAP2, SLC25A36, BRCA2, HELB, MYSM1, ZNF804A, EVI5, WRN, SLC52A3, TSPAN1, HSD17B14, KCNJ12, RGS2, AP1S2, FAM13B, LCORL, STARD10, LIN7C, TRUB1, DCLRE1C, CCNL1, ATP2B1, PDE3A, GPR143, ZC3H6, GOLT1B, KDM7A, NCKAP1, MPHOSPH9, RELB, TSHZ2, EXOC5, TMOD2, ARL8B, KIF11, TMEM106B, SPOCD1, SPINK13, OPN1SW, SLC39A6, PNPLA8, BRCA1, PRPF40A, ZRANB3, RASL10B, CDC42BPA, WDR75, UBA6, PTPRN, DEPDC1B, RUFY3, NFIB, SLC27A6, CDC14B, ANKRD26, CYBB, RECQL, PITX1, ZNF808, NUP107, PCMTD2, BBX, UPF3B, TAF4B, ATRX, RAB27B, CAND1, ERGIC2, ALOX15, KRT39, RHEBL1, NECAB2, ABRAXAS1, GK5, GCGR, LDHB, ADAT2, ZNF248, BSND, ZNF654, CHIC1, METTL4, PADI3, EMC9, MLH3, ALOX5, TLK1, RRAS, STAG1, DRICH1, KIF20B, CYP1B1, AKAP5, ZNF891, TESC, POLR1F, ECT2, CEP95, FASTKD1, RNF6, PGBD4, C1orf53, UPP1, CSE1L, TRAF5, CRYGS, BBOF1, RAB33B, QKI, FAM171A2, MOB1B, RAP2A, RAB40A, KMT2E, ZDHHC21, AHCTF1, PIKFYVE, POLI, NIPAL2, SBK1, CLEC2D, MARCOL, ATOH8, SCAMP1, PNISR, KIAA0232, SERPINE2, MAPK8, HSPA13, HIPK3, KLHL28, PLXNC1, GJC2, TTC14, CPD, USPL1, INO80D, CD46, THAP6, MB, ZNF510, APOOL, RBMS3, AK3, DNAJC2, TAOK1, ARHGAP29, DLGAP5, KITLG, TRPS1, PLAAT4, GPM6B, TBCE, ZNF638, DCPH1, PYCR3, NDUFV2, MSX2, PRRG3, CPEB4, MTMR9, NUDT14, PGAP6, ZMYM1, PMS1, KPNA3, CEBPZ, TMEM92, TRIM2, PHF10, CCDC88A, LGALS8, TMEM135, BACH1, MTCP1, LANCL1, METTL18, THAP5, IL6ST, TCF12, RPS6KB1, MSH2, HCAR2, DNAJB4, ITGB8, VPS50, FCHO2, ABCG1, NPAT, THAP2, DSE, SOS1, DCUN1D4, PKN1, XRN1, SCRN3, CEP85L, SLC26A2, ATAD2, EIF4E3, CDC34, PPP2R5E, MSH3, ALMS1, ZNF569, YY2, F8A2, CFL2, AKAP6, MAPK6, RSF1, WDR43, DEPP1, CACNB2, BIRC7, GOLGA8A, FBXL2, ARL5B, NPNT, PLEKHH2, PTGES, CCNT2, KLHL13, BOD1L1, SNRNP48, HECTD1, ZNF664, GPT2, WDR54, BLZF1, TOP2B, R3HCC1L, GPR75, SPINK1, TXNDC16, LYSMD3, RNF141, POLR2J3, ZNF674, ZNF652, DNA2, PLCL2, THOC1, TNNT2, ZBTB20, ENTPD1, CD22, ZNF300, SHOC2, SPINK5, ETHE1, TBC1D32, APOL1, FLRT3, RSRP1, POLQ, NAA50, RMP64, SCUBE3, USP33, ZNF484, BTBD3, ZNF280D, DYNLT2, PARP14, CCDC66, USP37, PCNX4, SHMT2, CCSAP, C21orf91, ZNF461, ANP32E, SLC60A2, ARHGAP18, SLC30A9, ALDH1L2, ZNF12, REV1, PHF20L1, ZFX, ADM2, RBM41, TMX3, MAP3K7, EDIL3, SLF1, KLHL2, ANKRD18B, PAN3, ZNF607, POGLUT1, UBL3, EXOSC9, RAPGEF6, GPD2, CRB1, ITPR2, MBNL3, DLG1, RBL1, ZNF180, FNDC3B, SCFD1, LUZP2, HSPH1, CHD1, PIGK, NINJ2, INTS8, LYPD3, PARD6A, CAPRIN2, LZTS3, CDKN1A, C2orf69, STRN, RABGAP1L, ARHGAP42, SMIM8, ARHGAP11B, ATP7A, CREBRF, PANK3, TGFBR1, CRK, CNTRL, NAB1, VWDE, ETV2, RIF1, FRMD5, SCN8A, LACC1, NEK7, PPP1R9A, BRWD3, CHRM1, SH3BGRL2, IRAK1BP1, MTRF1, TMEM181, PLA2G4A, USP16, MUC16, FGF2, USO1, SMG1, MCTP1, TBC1D23, ZNF66, AASDH, CEP55, XPO1, NFKBIZ, CHD9, ZNF585B, ATF2, ERBIN, TMEM121, PDE4D, RABEP1, ANKRD50, TANK, RNF168, RUFY2, OXR1, CSPP1, SLC35A1, PLEKHF2, BAZ2B, ENPP1, ZDHHC1, ZNF546, PGGT1B, CAB39, UGCG, MOB4, FAM114A2, FAM76B, PSMC6, PM20D2, GNGT1, PRKAA2, MTX3, CLDND1, GLCE, ETAA1, SSX2IP, ZNF708, MAPK9, AKT3, LRRC40, CKAP2, EIF2AK2, SMC3, PTPRQ, TMEM40, DPY19L4, LRRC37A, GATA5, LRRC3, PARPBP, PCGF5, LRP12, IKBKE, IPO11, PABPC4L, FZD9, CSAD, NTSR1, PRP4K, MFAP3L, ANKRD36, SCAI, CCNE2, SH2D3C, KLF12, MAPK13, PLEKHA1, ECHDC1, CDK19, MTM1, SCML1, ZNF544, CENPM, ZNF296, IKZF5, CYB5R2, FEM1C, NOL8, EEA1, SPATA2L, ATE1, FAM217B, ZNF736, SLC25A16, ABCD3, LRRC38, HAUS6, ZNF615, LRRC69, PKN2, GAN, DGCR6L, FDXR, STK40, NEK2, ZMYM2, CEP112, WWC2, PIGA, SYNGR2, ZBTB26, MAMDC2, NUDT22, NUP58, RASSF9, BLOC1S6, GLIS1, INTS6, MOB1A, CPA2, CST3, CYP1A1, BMF, ADGRG6, CEP295, GAGE12E, CENPU, GABRE, ZNF124, RMI1, NEB, UBA3, GOLGA5, SENP7, COL25A1, VPS41, SPRY4, ALG9, STON2, STX17, BTBD7, KIF3A, PREPL, SEC62, TIGD2, ZNG1F, RHOQ, MON2, UBE3A, CASD1, UBXN4, TBC1D12, ZNG1B, CRYZL1, PHLDA2, DCAF4L1, ZNF253, VPS4B, DDX3X, KBTBD11, PDXP, AGAP4, SOCS5, GRIK2, MMS22L, MSANTD4, MAN1A2, CEP43, RAD50, PCDH1, ZNF493, INHBE, NBEAL1, KLHL31, ELK4, GNB4, TASOR, ADAM12, BARD1, HECTD2, AP1S1, NCOA7, LRG1, ALCAM, MAFB, KCTD18, SMARCAD1, FAM8A1, KIAA1958, NR2C1, HMMR, ELOVL7, ZMAT3, LEPROT, GALNT18, JRKL, NDC80, FBXO43, WDR11, ZFR, PPIG, AP4E1, FCHO1, TACC1, PLCXD2, PRPF38B, SPOPL, LIFR, BTBD2, SLC16A4, HCAR3, ENAH, CELF2, DLL3, TNFRSF14, VPS54, ACSL4, ZNF71, PLAC9, ORC3, TTN, CPSF2, CDC50A, MBNL1, RAB11FIP2, HSD17B8, FAM91A1, CCDC180, ZNF570, ZNF780A, BCAT2, GPATCH2L, RAB7B, POLR2B, UBN2, BBS10, ZFP69, MBNL2, ICE1, PLOD2, HS6ST2, BICC1, THAP9, SHFL, CSNK1G3, IL21R, ATP6V1C1, FBXO3, FKBP11, FIGNL1, GPBP1, TUT4, DNAJC27, CCDC191, ZNF23, SPPL2A, ICE2, FRK, UHRF2, TRIM52, USP8, EML6, TMEM238, OASL, ERVW-1, ZNF181, CLCNKA, INTU, ARAP2, CWC22, CCDC121, MSANTD2, STRA6, CASP3, HSH2D, ZNF527, JAKMIP3, FAABTP, USP9X, SLC30A1, SH2B2, ZNF519, COL26A1, FAM135A, AHR, PRUNE2, ZNF83, COG6, CCDC68, TLE6, ATAD2B, RASA2, C9orf72, TSEN34, ATM, RNF32, RSRC1, CEP120, RIPK4, LPGAT1, PPP1R3G, FKBP14, CCDC14, TMEM67, MET, FSD1, SETD7, ART5, ARHGAP11A, RASSF8, SAMD5, ZNF75A, ATOSA, GRB7, RP2, KCND3, INHA, SPAST, VIL1, CATSPER2, ASH1L, IL22RA1, FNIP2, CEP290, OTUD6B, NBPF4, CEP135, CAPN7, PIBF1, PLCB1, GMFB, CD2AP, MTERF2, YES1, PEX1, RBM27, ANKRD12, FAXDC2, RPS5, RPS6KA3, MAP1B, NAA25, DDX50, NSUN6, RO60, ZNF518A, TMEM52, FHIP2A, DEK, ZFP3, USP47, SOCS4, SLC35G1, HOMER1, TUBB3, TAX1BP1, HYCC2, ABCA13, ZNF770, ZNF714, NAPB, SEC31B, DCAF17, ARL17A, AFTPH, ZSCAN12, UFL1, CEP83, NPIPB5, ANLN, ZBTB38, ERVK3-1, NAA15, RGS5, MBTD1, HSPA4L, REV3L, VASH2, EXTL2, OXTR, MYCBP2, SEMA6B, ZNF254, EFR3A, KRIT1, TMOD3, ZC3H15, EXOC1, XRCC2, OSBPL8, SETDB2, ARID5B, TBL1XR1, HMGCS1, DNM1L, ZBTB6, TDG, CDC42SE2, GNAQ, ARL5A, PPP1R15B, MINAR1, SAMD8, TEF, EPC1, CRLF2, ANO3, RIMKLA, ZNF724, ZNF468, ZNF700, GRIK1, BCL3, HELLS, CDK17, HSPA14, ALG11, GOLGA8N, U2SURP, RRM2B, SALL4, TTBK2, ZYG11B, PRELID3B, SACK1F, ZNF680, FRS2, SUCO, PRPF18, GOLGA8Q, PAQR3, GOLGA6L9, PARG, TRPM2, SREK1, ANKRD36C, HEATR5A, STXBP5L, CLMP, GAGE2A, DDI2, APPBP2, VPS37A, A2M, B3GALT4, RC3H2, KBTBD6, GALNT7, MYEF2, PPP4R3B, BMI1, KIF15, DOCK11, HYCC1, CREB1, CHST6, VPS13C, USP34, MT1E, TBC1D8B, RARS1, AGO3, NUFIP2, CDK6, SENP6, MIS18BP1, CENPF, FKTN, HIVEP2, PDS5B, CDC40, SCHIP1, ATAD5, SNX10, MGMT, EXPH5, THAP12, COL17A1, MIB1, PRKG1, STYXL1, GOLM2, SC5D, RABL3, DIPK2A, NEGR1, DBT, PIEZO2, SYNJ2BP, PGM3, LCOR, USP45, COX20, FZD3, YTHDF3, MYO5A, ZNF566, DZIP3, PTBP3, KIF2A, ZNF644, BIRC6, TRIM33, PLAG1, CHURC1, ZFP14, NAALAD2, PTRHD1, NRAS, KIAA1586, GALNTL6, KANTR, CAPZA1, WNT5A, ACAP2, GTF3C3, RNMT, CSDE1, STAG2, ZBTB33, PUM3, ZNF24, RAPGEF3, ZNF485, ZNF10, RBPJ, PPP2R3A, RAD18, VPS13A, DNAJC3, CSGALNACT2, PRMT9, SESN3, NAA30, CENPE, ZNF800, ZNF675, LEMD3, TAF9B, C2orf92, FERRY3, ACOT4, UTRN, BRD10, LURAP1L, TRIM17, TBK1, VCPIP1, USP48, PTPN13, ZNF780B, MESP1, ZBTB8A, EXOC6, GXYLT1, NUF2, PPTC7, RAD54B, SMARCA5, PTPN12, AGPS, PPWD1, FAM131C, FAM111B, RBBP8, MED13, SELENOH, NUDT12, RELL1, METTL15, ZNF112, GNRH1, ZNF302, DDX47, NBN, ZNF136, ZNF765, ZBED5, LRP6, SLC25A40, CNOT6L, AP5M1, AKAP9, ZNF14, ZNF292, ANO2, FAM199X, SGTB, SELENOM, G2E3, DCP2, HAP1, ZNF230, JAM3, GADD45GIP1, MAP3K2, ZBTB1, MAK16, CMTM1, ANAPC4, ZNF189, AKAP11, FNIP1, BZW1, PAPPA2, ZNF141, NAA16, NKTR, TMED7, MAP2K6, ZDBF2, EGLN3, OBI1, SCN1B, TM9SF3, NBPF11, ZNF121, ZEB1, MPDU1, ZNF567, NRIP1, RANBP6, ZNF397, ADAMTS6, PDS5A, TIA1, EPM2AIP1, SKA2, PHF6, ARRDC3, GTF2A1, GOLGA4, EHBP1, TOGARAM1, DYRK1A, SLC7A11, BCLAF3, OSBPL11, SHLD3, BTAF1, ZNF408, AFF4, JMY, SRP72, XK, ZNF367, RANBP17, PUS7L, CHST7, DNAH11, LIG4, ZNF420, CLK4, CARS1, RBBP6, DZANK1, RBAK, DCUN1D1, ODR4, ZNF614, PRKACB, NFYB, MPP7, C18orf54, ZFC3H1, ERI1, SGMS2, SPRTN, PHLDB2, PALB2, CIP2A, TCIM, ZNF320, ZNF184, BRIP1, ZNF148, SUCLA2, L3MBTL1, CEP170, GPCPD1, DYNC2H1, MAK, CCSER2, ITPR1, USP1, NIPBL, SPART, PTGES2, DHX29, ROCK1, NUDCD1, NEBL, CEP63, BRCC3, SAMD9, TOP2A, KPNA4, MTMR10, DNAJC10, STOX2, SKIL, CAB39L, PLCE1, IDI1, DPP8, ZNF443, SPATA13, EIF4A2, TENT4B, EMC6, ZBTB37, LRP2BP, SNX2, CUL4B, CTNNAL1, CHORDC1, SERINC1, TRAPPC6B, ZNF704, ZNF507, LRPPRC, RAB43, HES7, NOP58, ZNF431, ITSN2, USF3, ZNF100, YOD1, TRAM1, MTMR7, CSGALNACT1, GOLGB1, ZNF799, ARL6, BAG4, NUP42, TRIM15, ARID5A, JMJD1C, RUNDC3B, SLC16A8, MTNAP1, ZFP69B, ETV4, USP25, AMY2B, KMT2C, SWT1, CENPI, GTF2H1, RASL11A, SLF2, NMD3, SLC19A2, MIER3, ASPH, GULP1, ITGA1, POU2F1, CERT1, SOS2, ZMYM5, SMARCA1, ZNF337, GAB1, NEDD4, ABCA5, MICU2, ZBTB41, ZNF91, SLC38A2, ID1, PCM1, AGPAT2, LTN1, ZBTB35, MINDY2, ZNF322, CDK14, OPA1, EID3, HAS2, ZBTB44, IMPACT, ATP11C, NR3C1, RESF1, RGPD8, UACA, RAVER2, DOP1A, GPSM2, CHMP6, BIRC3, FBXO30, ARHGEF12, KATNBL1, ZNF695, LNPEP, GPR135, EPHA5, NBEA, PI15, NIN, CILK1, HELZ, CCDC39, SUZ12, SEMA3C, ZNF789, CEP350, ODF2L, TMF1, TNFSF9, B3GNT5, SLC35A5, COPB1, RDX, ARHGAP5, MAP4K5, UHMK1, GLCCI1, BLTP1, AGT, TRPT1, LNPK, POT1, SACK1B, LCN2, GPR158, ATG5, RABGGTB, PHF14, PTP4A3, TSNAX, STXBP3, FOXP1, ZNF41, ATR, ZNF26, RAD17, COL4A3, EPB41L5, CCDC18, ARGLU1, ZNF266, RFK, HOXA9, FAR1, CTDSPL2, SLC12A2, CALD1, GABRB3, TAB3, SIKE1, SLC39A4, CCP110, LHFPL2, TBCK, GRK3, SLC25A22, MTMR6, NAPEPLD, ZCCHC2, KRAS, HBS1L, ZNF37A, NPIPB12, COG3, RPL36A, ZMAT1, SVIP, DOCK10, REL, DMXL2, ZNF224, DDHD1, PGF, TMED8, EBI3, CLDN18, GOPC, MYPN, TRIB3, ZFP62, RNF13, CEP57, STMN3, DDX49, DRP2, CD164, ZBTB10, LRRCC1, MASTL, PURB, PIGN, REEP1, ATF1, NFAT5, SASS6, TYW3, VGLL3, THOC2, ANKRD44, SLC2A4, THUMPD2, AGGF1, SBNO1, SLC36A4, C2CD5, BLTP3B, FGD6, TRPC1, PTPN11, MFGE8, ASNSD1, BIK, POLR2M, TFAM, TAF2, ZNF766, TRPM7, MTBP, DUSP5, MALL, PDCD2L, HACD2, VAMP7, RYBP, ARHGEF10, IPO7, ETV5, EDEM3, U2AF1, GPC5, GOLGA8B, JAK2, UBE2Q2, RBM44, PFKFB2, VPS35, ZNF432, ASAH2B, PHTF2, ZNF160, XIAP, TLL1, ZNF146, GUF1, PDIK1L, CLIP4, SF3B5, ZDHHC20, SLC7A2, CCDC82, TXLNG, DLX2, TWSG1, PSD3, NIPSNAP2, CLEC2B, SKIC3, DICER1, SUV39H2, RASEF, ZNF260, SLC2A13, ZGRF1, TNFRSF13C, UBR3, SMCHD1, CFAP44, ZHX2, HPGD, PARD6B, ARTN, ESCO1, ARL17B, SLC38A1, PRPF39, ZBTB11, NBPF12, CLDN4, TDRD3, B4GALT6, FNBP1L, DCBLD2, F12, APBB1, MACROD2, IER3, SPDL1, ARHGAP12, ZNF430, ZNF621, HAUS3, SMIM15, TAF1D, ZNF182, MOSMO, RFX3, CHCHD5, BPTF, MTIF2, RAI14, CFB, POU5F1, NR4A3, PDE10A, KRR1, CDH3, SACS, FAM3C, QSER1, WDR89, PTBP2, ERLEC1, ZWILCH, ITGB1, TMTC3, TIMM17B, USP53, CDKL1, SPCS3, PRMT1, TRMT13, RWDD3, GAGE12H, MYLK4, PPAT, SLCO1C1, ISG20, BIRC2, SEMA6D, TLCD4-RWDD3, ITPRID2, STOML1, MYOT, ZMYM6, MITF, ERI2, CDC73, ZDHHC23, ATP13A3, NUPR1, GMCL1, TET2, ZNF823, S1PR2, LRRC32, SELENOI, CRYBG3, ZNF521, SMOX, TMEM161B, IPMK, BMAL2, ASMTL, LEAP2, CCDC28B, RNF217, WASL, ZNF888, FYTTD1, RALGPS2, ACER3, RASA1, CWF19L2, NADK2, CHAC1, AEBP2, PNN, SESN2, ESF1, CEP128, ZNF441, LGR4, MYNN, ZNF268, PSME4, CCSER1, TM4SF4, TMEM170B, ZNF600, ZNF234, APC, DNAJB14, HELQ, NNMT, RCBTB2, CGGBP1, SAMTOR, STT3B, MYO9A, PRKCI, UPF2, ZNF791, DMXL1, ZNF813, THUMPD1, BRMS1L, MYT1L, RCOR2, FANCB, TRAPPC8, BAZ1A, ZNF350, ROCK2, SGK3, PGLS, NLRC3, ASPM, BMPR2, NPHP3, ZNF776, SCYL2, KIF14, ARHGAP28, CFAP97, CDC7, TPR, SCAND3, UEVLD, MANEA, SRSF11, IFT80, ZC3H12C, TC2N, MROH7, ZNF860, MT2A, MOSPD2, GJB5, PRPH, STXBP4, GSTCD, TRIM59, FEM1B, ZNF286A, CUL2, CCDC138, GPAM, POGLUT3, GDF15, ATG2B, COL4A4, CLOCK, ZNF25, B3GNT3, FMR1, CCDC150, MDM2, SLC10A7, CEP126, PPARGC1A, PZP, CEP70, GVQW3, EDN2, ZNF814, ZNF280B, ADAM9, SLC71A1, MED21, PDK4, KCTD12, PHC3, ANKIB1, MBLAC2, MIER1, DENND1B, FBXL3, SHLD2, LPP, AGTPBP1, C1GALT1, FXR1, MTLN, ARPP19, UBXN2B, GUCY1A2, MMUT, GEN1, SERPINI1, LCLAT1, SYDE2, RAD21, ENO2, ERLN, DDAH1, STK17B, LTV1, SNAI1, ARFGEF2, CENPC, PAK6, PHKB, LMAN1, ASB2, STING1, PLA1A, TNRC6A, AGAP6, NFE2L2, LRRK2, ADAM10, COPS2, SNX13, ADAMTS5, ANKRD13C, CHML, WDR44, SLK, RLIM, ZNF565, CALHM5, RIOK2, MDM4, NFXL1, DBF4, CRISPLD1, ZNF529, BLM, ABCB10, LARP7, CDKN2AIP, ZDHHC17, DST, RAB30, MFSD8, IL1RAP, ZNF33A, PABPC1L, FER, MFAP3, SLC5A10, ZNF449, ARHGAP21, LUC7L3, RNF19A, ZNF561, TMEM263, ELMOD2, TRAPPC13, CCT8, ZFP1, NDC1, RBM38, AGL, RPAP3, DGKE, ZMAT5, PYGO1, TTC3, WDR72, ARVCF, BEST1, USP15, TGDS, KNL1, PRKD3, CKAP2L, LIN9, RNPC3, FGD4, SLC35F5, ZNF283, AMD1, NANP, SPAAR, PTER, KLHL11, GP1BA, TTC39A, NPR3, ZNF267, FANCM, CROT, TENT5A, SLC5A3, KCNIP4, ARFIP1, MPST, GNG11, ALDOC, DENND4A, IQCN, PCK2, CUL5, CPAP, ARID2, ZNF451, USP12, GOLIM4, ATP8A1, GNA13, SPEF2, CPEB2, EFCAB7, ZNF107, PLK4, BRWD1, ZDHHC11, RBMS1, RYR3, RAB37, HSP90B1, GTPBP10, NEXN, ASCC3, DENND4C, MAP4K3, ZNF678, WDR19, SLC26A1, GFAP, TTC21B, CCPG1, PHACTR2, KNTC1, TWF1, PIK3C3, ATP6V1F, KANSL1L, NICOL1, PRSS53, SYNE1, STAM2, FAM133B, SMAD5, MAP3K1, HS2ST1, TTLL7, LINS1, DPY19L3, BORCS7, MCM8, RAPGEF2, ATAD1, RANBP2, BIVM, PCDHB14, CREBZF, NAIP, AP1AR, PIK3CA, HSP90AA1, CLK1, PDE3B, KAT2B, ZFYVE16, DIAPH3, CHUK, YTHDC2, LEPR, PCMTD1, TRIQK, NOSTRIN, MATR3, G3BP2, NEMF, CCNT1, ZNF775, ATL2, BRAT1, KCTD3, STARD4, PDZK1, ATXN3, MAN2A1, EXOC8, RAD51AP1, INKA1, ETNK1, TNKS2, DAAM1, SH3YL1, CPLANE1, SLC16A7, IFT88, NR1D2, HACE1, NHS, SETX, SLC35A3, ATOSB, EEIG2, WDR35, ZKSCAN1, COXFA4L2, TLR4, CDKL5, UTP15, ABT1, CPAMD8, TBC1D2, PI3, KLHL15, TBC1D10A, ITCH, LRRC37A2, CARNMT1, CEP97, SPIN1, ZNG1A, UTP23, ZNF236, CCDC186, NPAS1, RRAGB, SNAPC2, NSD3, ONECUT2, SLC15A2, FAT4, RB1CC1, TRIM37, WDHD1, RIMOC1, CBFB, STK26, PDZD8, GPR137C, IFITM3, REST, APOL6, PALS1, CEP44, ZNF235, CEP57L1, GPATCH11, ZNF701, RETREG1, MYEOV, ALG10B, LRRC8B, PEX5L, GABPA, TRMT1L, MAGEA11, ZNF525, RGS14, SCN3B, IFT81, SMARCE1, EBLN2, GALNT13, TENT2, ZBTB34, MAP3K20, ZNF596, ALKBH7, TRIM23, UGGT2, NDFIP2, EPC2, ZNF195, RLF, RPP25L, LRRC58, SMC6, TMEM47, ZXDB, GPATCH2, MIPOL1, ZFP30, GALNT1, CHM, MAP2K4, ALKBH8, ZC2HC1A, LGALS3BP, RALGAPA1, GALE, SMC4, ZNF550, ZNF816, HOOK3, SP4, MT1X, WWP1, PRIMPOL, AHI1, MLLT3, CAMSAP2, SP3, NFE2, SNX25, KPNA5, PBRM1, GLS, MTDH, SFT2D2, RIC1, VRK2, ZNF597, KIAA0825, SACM1L, PLA2G4C, FOXN2, ARF5, FBXL4, ZNF81, SNRK, CIBAR1, MTF2, ARL4D, SNX14, NCAPG, H2BC9, CDK4, ISG15, GAL3ST1, PDE5A, LZTFL1, ARMC1, ZNF558, MORC3, HMBOX1, PRR7, ARFGEF1, METTL14, NECTIN4, PGM2L1, TRDMT1, DCLRE1A, NACAD, NEK10, CEP162, SLC25A46, ZHX1, KCNAB1, IFIT5, DNAJC24, TIGD3, CCAR1, RAB3A, CLHC1, RNGTT, ERCC6L2, HSD3B7, BTBD8, CLIP1, NF1, SREK1IP1, KLF2, AGBL3, EMC2, N4BP2, MTHFD2L, IBTK, AKNA, PHF3, PAWR, GCC2, CNTN5, ZNF845, WFDC1, RIN1, VPS8, TBCEL, GAS2L3, ZRANB2, ST3GAL3, FBXL17, DGKI, OTUD3, ITGAV, FNDC3A, RASSF6, CDC27, MALT1, UBR1, FAM43A, DNAJC21, PPP1R12A, RB1, ZNF44, GPHRB, DSG2, FSD1L, BEND6, MGA, EPHA7, MTREX, ANGPTL4, FCMR, USP49, COL12A1, RELCH, CEP192, PLS1, PYROXD1, B3GALNT2, SYNE2, CUZD1, SGO2, SRFBP1, VPS13B, FAM227A, BNIP2, VPS51, FPGT, TBX2, ZNF84, DYNC1LI2, TASOR2, ARID3A, PUM2, RND3, CIPC, WDR5B, TLCD4, MRPS18A, DGKH, PARD3B, SEPSECS, SLC25A27, HSDL2, RAB3IP, IQGAP2, PPP6R3, GNPTAB, LMX1B, UBE2W, ZNF738, OR51I2, LARP4, CMTR2, ZSCAN30, ZNF737, LCA5, ASMT, ZNF852, GPR180, MYLIP, ZNF33B, CFAP70, DDIAS, FBXL15, DEPDC1, MRE11, CGN, NKX2-8, PHIP, PTPN4, TYW5, SYCP2, HIF1A, BDP1, SLC4A7, CACNA2D1, HLTF, KIF5B, DSC3, C4B, MGAT4A, FZD6, RBM12B, RPAP2, RC3H1, NHLRC2, ESCO2, RAC3, PTPRH, NEDD1, OTUD4, KATNAL1, CLASP2, POLK, TEAD1, N4BP2L2, CASP8AP2, SOCS6, TRIP11, DNAJB9, IREB2, EIF1AX, TOPORS, DIS3, TMEM123, KIF21A, CA9, ZNF117, DHX36, SCAF11, LATS1, BROX, HS1BP3, TXNDC5, CEP78, SMC5, PRKAB2, ZC3H12B, GPNMB, STRN3, S100A14, SLMAP, TOMM5, RADX, PGAP1, XPO4, HORMAD1, KTN1, RWDD4, MECOM, POLR3F, SHOC1, ATF7IP2, TAF1A, PTEN, NXT2, HCFC2, FAM161A, USP24, IL4R, MFN1, CEP152, RICTOR, ZNF354A, RFX7, CENPQ, CPNE8, KLHL42, FAM50B, TMEM117, PPP4R2, MEGF9, ZNF440, ARID4B, ZNF17, PAPOLA, DMTF1, SLTM, EIF3CL, IDE, GAGE1, ARC, TUG1, PTAR1, SMC2, SPRYD3, DSEL, CYB5R4, ZBED8, PPP1CB, WDR36, TOPBP1, SETD2, NRXN3, CXADR, CILP2, MIOS, LGSN, KIF18A, PCK1, APPL1, ANKRD28, ACVR2A, DBP, AGAP9, GRM4, FAM111A, BCLAF1, PJA2, TNPO1, RPGR, RTKN2, TSHR, KCNK3, ZNF354B, IFI44, SMIM29, METAP2, PARP10, SLFN12, TMED5, ZEB2, RDM1, ZNF605, VEPH1, ROBO3, IGIP, PAXBP1, ARL13B, SLC6A14, TTK, FMO5, MYBL1, RPS6KC1, EFCAB13, NECTIN3, ZNF548, EIF5, VPS36, WASHC4, ARL15, MYO5C, LMBRD2, NEK1, DNTTIP2, PPIP5K2, SRSF10, ITGA6, TCEAL3, ZNF28, WDFY1, NOC3L, ZNF281, PRKAA1, SECISBP2L

Column: 41598_2024_64517_MOESM6_ESM.xlsx-controlvsm14_kd_deg_all-Table_s1-2_Different_expression_of_genes_in_control_C_and_METTL14_knock_down_M14_group
Genes (741): C1QTNF2, POLI, ZNF195, ZNF268, OTUD6B, PLAU, ETV4, CCDC138, CASD1, CEBPZ, ZNF181, BIRC7, ZNF529, KIF18A, LUZP2, VGLL3, GFAP, MYEOV, BMP4, ZNF182, CCDC68, FZD3, KANSL1L, AGTPBP1, ARHGAP11A, RPAP3, ATAD5, GPNMB, UBA6, PHF6, ZNF146, MLC1, GXYLT1, NECTIN4, VPS50, CA9, CEP295, IFT80, TSHR, PI15, APOL1, GATA5, ETV5, MATR3, ELK4, ZNF33A, KRABD5, TMEM106B, IL6ST, DEPP1, ITGB8, TCEAL3, PDZK1, ZBED8, NKTR, COL17A1, FANCM, WFDC1, CIP2A, EBI3, ZNF891, TMTC3, ZNF700, LPP, SGPP1, CRLF2, ALKBH8, CAMSAP2, ESF1, DMXL2, SENP6, ERI2, TTC14, MIB1, ERGIC2, RNF32, COXFA4L2, HMMR, ZFC3H1, CYGB, ZNF485, TASOR, DLX2, AKAP9, VASH2, KCNAB1, ANLN, GABPA, CFAP70, ARHGAP28, BAZ2B, CHST7, ZNF10, PEG10, ARC, SEPTIN7, CFAP44, PPIP5K2, ARGLU1, SYDE2, LCOR, CYB5R2, EEPD1, CDKN1A, TTN, KRR1, TOP2A, ECT2, ZNF224, PTPRQ, SKIC3, MIER3, SGO2, ZNF594, ARHGAP11B, THAP9, PAPPA2, SUCO, KCTD19, ACP5, IFIT2, RYR3, TTK, TRMT13, FAM133B, FANCB, CDH17, ZFPM2, ZNF845, SUZ12, KCND3, ZBTB37, ANKRD18B, ZNF91, ACTA2, EFCAB7, USP15, RASSF6, ZNF615, AGT, GPHRB, RGPD8, DMXL1, ZFX, ZRANB2, SMC2, BRCA2, PUS7L, SLK, ZMYM1, PLEKHA1, GOLGA8A, ZBTB26, MANEA, SMIM8, SYCP2, SEMA3E, MFAP3L, FAM156B, SLC26A1, SPINK5, NCAPG, WASHC4, LGSN, LIFR, RNPC3, ACAP2, ZNF525, ATP8A1, ZNF780A, CKAP2, IFI44, ANKRD36C, FCMR, NOSTRIN, OASL, ZNF28, PLAG1, TMEM198, DCAF17, AKAP5, CPLX1, ADGRB1, GPR135, OPA1, CHAC1, ANKRD12, ZNF83, GOLGA4, FSD1L, HELLS, ORC3, PADI3, JRKL, THOC2, FER, CENPF, DZIP3, CD22, SETDB2, SLC25A36, MICOS10, CCDC14, PCGF5, CREBRF, DCP2, MACROD2, CKAP2L, CEP120, MINDY2, RCBTB2, ZNF708, RB1CC1, CEP126, ALG10B, ARL17B, FAM227A, ALPG, ZNF493, SCAND3, C18orf54, XRCC2, DHX29, POT1, CEP350, CNTRL, LYSMD3, EIF3CL, EDEM3, ZNF141, HYCC2, KIF21A, COL26A1, FAM111A, DYNC2H1, DENND4A, RASL11A, MYLIP, CEP70, ENTPD1, CARMIL2, ZNF441, DEPDC1, NPIPA9, ZDHHC17, AKAP11, MYO9A, TBC1D8B, SMC6, ATP11C, SNX13, ZDBF2, LARP7, EEA1, ERBIN, CLEC2B, ZNF624, USP34, PTAR1, ZNF546, ANKRD36, ZBTB11, DHRS2, FAR2, BOLA2B, ZNF112, ISG20, COMMD8, SPINK13, ZNF449, LUC7L3, ZBTB41, ZNF260, SYP, HECTD2, ATP11B, MTERF2, RND3, SLC2A13, ZNF569, PLK4, HSD17B14, MBTD1, CNGA3, ODR4, SMARCAD1, ARHGAP42, DPY19L4, PAQR3, BCLAF1, ZNF432, TIGD1, VWDE, PGAP1, SOCS1, ERCC6L2, POLK, RGS5, KITLG, TMEM121, DEK, RICTOR, NIPAL1, ISLR, SLC15A2, MARCOL, ZZZ3, WDHD1, SREK1IP1, DYNLT2, RAB11FIP2, NUDT12, ZNG1C, OLFML2B, HAVCR2, RAD54B, ZNF567, ROCK1, NEMF, CEP162, SLC25A27, C2orf69, STAG2, SNCG, KIF11, CCDC82, CEP290, CHD1, ALOX15, CATSPER1, ABCC9, DNAJB14, TBC1D32, BLTP1, ZNF585A, SEC31B, GPM6B, ABCG1, BRWD1, GCC2, RAB27B, RANBP6, ZC3H12C, SASS6, PCMTD1, NRIP1, BRCA1, ARL17A, NDC80, IBTK, ARAP2, ABCA1, B4GALT6, KLF12, HSPA4L, ZNF596, NUF2, FAM111B, PNISR, ARHGAP5, MPP7, HSP90AA1, DISC1, ZNF14, CWF19L2, BDP1, RUFY2, CEP43, USP16, TC2N, SLC7A11, AHI1, ZNF300, IFT81, ETAA1, ZNF737, SLCO1B3, RAB43, TTC39B, ZNF302, USP53, SPRY4, ZNF292, ZNF605, ZNF721, TOP2B, GOLGA6L9, TTLL7, GABRE, NAA16, CCDC88A, ATAD2, PHF3, SAMTOR, ATOSB, OBI1, ZNF644, GMFB, ADGRG6, USPL1, CCDC18, KIAA0825, RANBP2, KLHL31, SOCS4, UACA, CHML, TPR, MAPK8IP2, ATR, VASN, EFCAB13, THSD4, PLCB1, ROCK2, PLA1A, ZNF23, TMF1, TBC1D23, TCIM, MIS18BP1, ATF7IP2, PRPF39, GEN1, TUG1, N4BP2L2, KPNA5, SHPRH, GOLGA8B, CHM, CEMIP, KTN1, CUL5, ANAPC4, SMC4, ATRX, CLOCK, TRIM52, NBN, BMI1, DNAJB4, ZNF484, FRMD5, CCDC150, RANBP17, ZMAT1, AGL, KNTC1, ESCO1, ZNF518A, BTAF1, MCTP1, RCOR2, INHA, HSH2D, ZNF680, ZGRF1, ANKRD26, C9orf72, NBPF4, CCNE2, PPIG, ARID3A, MNS1, BMF, PHIP, TAOK1, RLF, CLK4, SESN3, PABPC4L, SOCS5, SLC35A1, HLTF, KIF14, MARCHF7, ACSL5, SPEF2, SDSL, NEB, SMARCE1, MORC3, ZNF804A, NBEAL1, RIF1, PRIMPOL, LIG4, ABCA13, APC, RBM44, PTPRH, TBL1XR1, RBM14-RBM4, TEX9, DCUN1D1, PAXBP1, CATSPER2, KANTR, CENPE, CACNB2, RALGAPA1, PYROXD1, AMY2B, SERPINE2, MT1X, ONECUT2, BRIP1, CLK1, EGFLAM, TLCD4, ZNF695, ZNF84, ELMOD2, RAPGEF6, G2E3, CCP110, SCAF11, CELF2, DOCK11, LMBRD2, UNC13A, MYBL1, TTC3, PCDH1, ZNF267, SLC12A3, DNAJC2, ZNF780B, NPAT, LTN1, JAK2, HOOK3, CEP152, ATP13A3, NEK1, PLEKHH2, ZNF638, JMJD1C, ZNF107, IFTAP, MARCHF1, TMEM170B, ART5, ZMYM2, AASDH, BIRC3, LRRC40, EXPH5, SENP7, RRM2B, CAMK2A, PCM1, CCDC186, KIF15, ZC3H12B, VPS13A, NPHP3, SLC16A7, CEP192, UHMK1, LRRK2, ZMYM6, CD2AP, GVQW3, PDE5A, MYSM1, PDE4D, GULP1, REV3L, MTX3, SLC5A3, NAALAD2, LRG1, SMCHD1, NEXN, STARD4, ANO2, TEAD1, MOB4, ZNF678, SREK1, FAM13B, CCL20, MPHOSPH9, SKIL, PIBF1, KIAA1586, XRN1, DMTF1, ZNF37A, GJC2, PIK3C2A, KNL1, ZNF354A, PROM2, HAUS6, SYNE2, S1PR2, CEP112, SLC35A3, SAMD9, PALS1, DPP3, GPR180, PGM3, RAB3A, YOD1, DENND1B, ARL5B, CES3, TRPM7, N4BP2, TWF1, DGKH, SMC5, USP45, YES1, THAP5, BRMS1L, PRPF40A, TRIM23, GJB5, DLGAP5, CEP135, ARID4B, GOLGA7B, ZNF354B, ASPM, NEDD1, DCUN1D4, FAM76B, ZNF121, ABCA5, LCORL, CASP8AP2, ZHX1, KLF2, FAR1, FPGT, ZNF519, LRRCC1, LRRC58, OSBPL8, RAD50, ZNF25, NUPR1, EPM2AIP1, CCDC112, SSX2IP, KIF20B, ZDHHC21, FOXN2, DICER1, TBX2, ZNF184, GOLGB1, STXBP4, LRRC69, ZNF100, CPLANE1, TBK1, VPS13C, SCARA5, PKN2, RAD51AP1, MBNL2, CLEC2D, TRIQK, SMC3, RFX7, RBAK, CHD9, ZBTB1, CCDC180, MROH7, YJEFN3, CCDC169, ANGPTL4, INO80D, KIF5B, CEP97, CYP1A1, TSPAN2, ESCO2, ZBED5, CRYBG3, CTSD, HES7, EXOC5, RESF1, STMN3, CBR3, ZNF765, SHOC1, EID3, GIN1, CENPC, ISG15, CCN3, METTL14, GJD3, ZC2HC1A, NIPBL, PZP, RENBP, CDK6, SLC4A7, ICE2, GNPDA2, FAM135A, NECAB2, CENPK, SLC39A10, REL, HSD17B13, MBNL3, CHRM1, COPS2, SLF1, DST, CCDC66, ATM, SACS, NACAD, GDF15, RASSF8, C21orf91, CCNT2, LCA5, USP1, GOLGA8N, SLC2A4, TRIP11, ADAM9, IGIP, MOB1B, ZFYVE16, ZNF860, BIRC2, PNPLA8, FRAS1

Column: 41598_2024_64517_MOESM6_ESM.xlsx-controlvsm14_kd_deg_all-Unnamed_10
Genes (738): BRWD1, DISC1, DCP2, RCBTB2, FER, KPNA5, ABCA5, LRRK2, PGAP1, PLCB1, SLC16A7, TC2N, LRRC69, BRCA1, MOB1B, CLK4, PIBF1, NAALAD2, SSX2IP, ENTPD1, KRR1, SOCS1, CENPF, ZDHHC21, MYLIP, LRRC40, CAMK2A, CKAP2, FAM111A, SLC2A4, CHM, COMMD8, ALPG, ZNF493, ZNF37A, ZNF737, MATR3, GOLGA7B, SYCP2, GULP1, TTK, SMARCE1, ZMAT1, POT1, PCM1, GEN1, LARP7, ABCA1, TBL1XR1, PYROXD1, NBPF4, ZC3H12C, TSPAN2, LTN1, ARL5B, EGFLAM, TOP2B, HAUS6, ANKRD12, WFDC1, MIS18BP1, RLF, DPY19L4, GVQW3, ARHGAP28, DEK, ATP11C, ITGB8, PROM2, CNGA3, CARMIL2, PCGF5, NPHP3, ZRANB2, NIPBL, ZNF708, CENPC, KCTD19, DEPP1, NCAPG, CLEC2D, STXBP4, ZNF615, ZNF195, SMC3, PGM3, BMF, CD22, NIPAL1, TEAD1, HELLS, CPLX1, CCDC14, SENP6, HSH2D, CELF2, NDC80, RASSF6, TUG1, HECTD2, NPAT, ANLN, GOLGB1, ZMYM2, RCOR2, AKAP9, CLOCK, AASDH, KRABD5, VASN, BOLA2B, ANKRD18B, MAPK8IP2, CCDC18, SLC26A1, AGL, VPS13A, PADI3, MPP7, AMY2B, NOSTRIN, KIF5B, ICE2, SYP, ZNF721, DCUN1D4, BIRC7, SOCS5, ZNF678, SHOC1, CEP192, SMIM8, MIER3, PABPC4L, KIF15, ZNF182, RGPD8, ISLR, NUPR1, EDEM3, SPINK13, PLK4, CCP110, DMXL2, FAM135A, ZHX1, ALG10B, BAZ2B, POLI, SNX13, ZNF292, FCMR, OLFML2B, SLK, ASPM, GMFB, LUZP2, OTUD6B, FANCB, TCEAL3, ZNF441, RASSF8, DNAJB14, RASL11A, VPS13C, ZFPM2, RAB43, CHML, COL26A1, ZNF117, SKIC3, CCDC180, ATAD5, GPR135, SAMTOR, ZNF860, ACSL5, KITLG, GOLGA8N, FPGT, PAQR3, BDP1, SLC39A10, FSD1L, PLA1A, POLK, GXYLT1, CACNB2, HSP90AA1, CYB5R2, TBK1, TPR, CASP8AP2, TTC14, MARCOL, PHF3, ZNF644, ARHGAP42, SASS6, PRIMPOL, FRAS1, KIF18A, SUCO, ZNF224, GOLGA6L9, TRIM52, RBM44, INO80D, FAR1, SGPP1, LGSN, ZNF638, HOOK3, ZNF780A, CNTRL, ATR, TMEM170B, SMC5, ESF1, NEDD1, TCIM, SHPRH, PTPRH, GDF15, DPP3, SREK1IP1, TWF1, DHX29, PDE5A, ROCK1, TRIP11, TBC1D23, AHI1, DMTF1, ZNF25, IFT81, MT1X, IFIT2, LRRCC1, ZNF91, CFAP70, NKTR, B4GALT6, CCDC150, RAPGEF6, CKAP2L, CEMIP, KANSL1L, RAB11FIP2, EXPH5, ETAA1, SLC35A1, KCND3, FAM111B, IBTK, RYR3, RAD54B, C1QTNF2, FRMD5, CEP70, RAB27B, GPHRB, ZNF184, TASOR, SYNE2, MYSM1, TOP2A, ZNF484, LCOR, ZNF268, MBNL2, OPA1, RUFY2, HLTF, RNF32, ZNF845, USP34, ZNF141, METTL14, CAMSAP2, ZNF33A, ECT2, ARGLU1, CIP2A, ZDHHC17, ESCO2, WASHC4, DNAJC2, FZD3, THAP9, MROH7, USP16, TRMT13, PCMTD1, NBN, SESN3, NECTIN4, ARHGAP11A, RPAP3, CEP112, RANBP2, ZC2HC1A, TTC3, EID3, CYGB, SLCO1B3, ARID3A, SPEF2, TBC1D8B, KIAA0825, BTAF1, MLC1, LIG4, SLC35A3, SCAF11, ANKRD36, SDSL, ANO2, TMEM121, G2E3, SLC25A27, PLAG1, LCA5, EEA1, MNS1, RAD51AP1, EFCAB13, ARC, TRIQK, NAA16, CHD1, ZNF100, MBTD1, ADGRB1, BMI1, ZNF300, C21orf91, ETV4, RFX7, S1PR2, ZGRF1, PHF6, CLK1, NUDT12, HSD17B13, CCNT2, CEP120, ZNF449, LUC7L3, VWDE, ABCG1, CEP162, ZNF695, CA9, GABPA, ISG20, CEP135, COXFA4L2, GOLGA8A, SMC2, EIF3CL, ANKRD36C, ACAP2, HYCC2, VGLL3, CEP43, CHRM1, AKAP11, PDE4D, DCUN1D1, LPP, ZNF107, ARL17B, ZFC3H1, ATM, ANGPTL4, NECAB2, SLC7A11, DLGAP5, ATRX, MACROD2, ZNF28, COPS2, ZNF605, CFAP44, ATP8A1, HES7, ZBTB41, ZBTB1, FOXN2, ZBED5, ZNF121, CCDC39, ARHGAP11B, SLC5A3, CEP152, OSBPL8, SYDE2, SMCHD1, YES1, KIF14, GNPDA2, MIB1, CCDC112, C2orf69, CHD9, SERPINE2, ZNF112, DYNC2H1, UACA, TRIM23, ZNF529, CD2AP, RAB3A, RND3, ISG15, SUZ12, APOL1, ZNF354B, GPM6B, ZNF302, INHA, FAM13B, ZNF181, HMMR, STAG2, ZNF765, PLEKHH2, MTX3, DYNLT2, FANCM, APC, CCDC82, GFAP, ZNF596, ZMYM6, ERGIC2, CASD1, GPR180, ZC3H12B, ODR4, FAR2, SCARA5, PALS1, TLCD4, SPINK5, OBI1, UNC13A, PUS7L, FAM227A, NRIP1, ZNF146, DNAJB4, MBNL3, SKIL, CLEC2B, CEP290, ATF7IP2, ZNF569, ZNF267, PTPRQ, HSPA4L, RNPC3, DMXL1, YJEFN3, SMC6, TEX9, NEK1, IL6ST, TRPM7, TMF1, BRIP1, PPIP5K2, CCDC88A, SLC4A7, ADAM9, ERBIN, ZNF485, PNISR, ZNF23, ROCK2, DLX2, EXOC5, TIGD1, CES3, SMC4, ZNF14, MYO9A, BIRC3, ARHGAP5, BRCA2, USP45, IFT80, USP53, SLC25A36, ABCA13, ARAP2, USP15, PAPPA2, MYEOV, IFTAP, JMJD1C, ACP5, TTN, EPM2AIP1, EEPD1, ZNF432, PLEKHA1, KIAA1586, ZNF891, CTSD, CCDC66, N4BP2, DCAF17, NUF2, GATA5, CCDC169, RALGAPA1, SEC31B, ZNF585A, RAD50, GJD3, CCDC186, FAM156B, KLHL31, LMBRD2, SLF1, ALOX15, THSD4, GJB5, KIF21A, DHRS2, KLF2, N4BP2L2, LCORL, GCC2, SGO2, EBI3, RGS5, CEP350, KIF20B, BCLAF1, MOB4, ZNF519, LRRC58, ZNF567, ZBTB11, SLC12A3, PNPLA8, KTN1, HAVCR2, MFAP3L, SMARCAD1, SREK1, PRPF39, CATSPER2, CENPK, CRLF2, TTC39B, RB1CC1, CCDC68, DST, PRPF40A, CDKN1A, ESCO1, ALKBH8, SAMD9, DOCK11, GOLGA4, XRN1, THAP5, ZNF518A, ZBTB26, REV3L, WDHD1, PI15, VASH2, GIN1, KLF12, KCNAB1, GOLGA8B, MORC3, AKAP5, ATOSB, CWF19L2, BRMS1L, BLTP1, NEB, UHMK1, CEP126, DICER1, RICTOR, DZIP3, ABCC9, ZNF260, SLC15A2, C9orf72, TSHR, ZNF624, GABRE, PAXBP1, ACTA2, CDK6, PKN2, CRYBG3, KNL1, ZNF10, SACS, ZNF84, JAK2, ONECUT2, DGKH, DENND4A, FAM133B, AGTPBP1, ORC3, SEMA3E, ERI2, RBM14-RBM4, SETDB2, C18orf54, ZNF594, DENND1B, NEMF, HFE, ZNF780B, ART5, RANBP17, ETV5, ATP13A3, RESF1, SENP7, JRKL, ELMOD2, PLAU, LIFR, ZNF546, ZBTB37, CREBRF, STMN3, BMP4, ZFX, HSD17B14, PDZK1, ADGRG6, CDH17, PIK3C2A, CCL20, ANAPC4, IFI44, PHIP, UBA6, SNCG, ZFYVE16, CHAC1, THOC2, CEP97, GJC2, CHST7, FAM76B, CCNE2, VPS50, MICOS10, TBX2, BIRC2, CUL5, ARL17A, ZNF525, GPNMB, TTLL7, TMTC3, ZNF354A, RENBP, MINDY2, PEG10, SLC2A13, ARID4B, TMEM198, REL, TMEM106B, NBEAL1, AGT, KNTC1, ATAD2, MYBL1, CCDC138, SCAND3, KIF11, DEPDC1, OASL, MTERF2, NEXN, RIF1, TAOK1, ERCC6L2, ZBED8, YOD1, LYSMD3, USP1, RRM2B, RBAK, ZNF83, CPLANE1, SPRY4, CATSPER1, PTAR1, CEBPZ, ATP11B, ZNF804A, ELK4, KANTR, IGIP, MPHOSPH9, NACAD, CENPE, COL17A1, ZMYM1, ZNF680, EFCAB7, STARD4, CEP295, CYP1A1, CBR3, ANKRD26, RANBP6, MCTP1, TAS2R14, MANEA, PZP, USPL1, SOCS4, PPIG, XRCC2, PCDH1, LRG1, TBC1D32, ZNF700, ZDBF2
